Paper: PMC9931764
Gene lists read by software from the paper's tables and supplementary files (Rummagene). Names were converted to human gene symbols, whatever the organism studied; row order is not kept.

Column: 41598_2022_26345_MOESM2_ESM.xlsx-Significant_Genes-Supplementary_Table_1_The_DEGs_Identified_by_RRA_Analysis
Caption: After the RRA method, a total of 203 DEGs (83 downregulated and **1**)  Supplementary Table 1
Genes (203): PKIB AQP9 GUCA2B AQP8 NOS2 ABCG2 TGM2 THY1 TFCP2L1 ENTPD5 CHP2 CLEC4E RETSAT CXCL10 MIER3 SERPINA3 MS4A12 CLDN23 CXCL9 TNFAIP6 PPARGC1A HSD17B2 FCGR3A EXPH5 CA2 MMP10 LRRC19 PHLPP2 TCN1 C2 MEP1A WARS1 CNNM4 DUOXA2 ALDOB IL6 INHBA APOL1 UBD PSMB9 RAB31 VWF MUC1 SERPING1 S100A12 MXRA5 FBN1 CKB CSF3R PIGZ LAMP3 ARL14 BEST2 CA4 SOCS3 G0S2 COL1A2 GBP1 CFB DRAM1 REG3A CA7 DEFA6 SERPINE1 GPR15LG IGFBP7 SLC22A5 PROK2 TDO2 CLDN8 FCN1 PLEK MMP9 LCN2 C1R PCK1 RAPGEFL1 MNDA IFITM2 MAOA CXCL1 IDO1 TST DHRS11 NHERF4 ZNF91 GUCA2A DUOX2 CD274 PDE6A FSTL1 CFI VNN2 PLAU CXCL8 SELL IGSF9 MT1M FXYD3 CDH17 HMGCS2 FOLH1 CAPN13 SRGN CXCL5 NAMPT IFITM3 IL1RN HCAR3 CYP4F12 CDHR1 LRRC31 REG1B MMP12 CCN1 SLC26A2 DES MMP7 VNN1 TMEM171 AHCYL2 IL1B SLC19A3 FCGR2A CYP2B6 TRPM6 REG1A SATB2 NPC1L1 CYP2J2 XK MTTP CCL20 SLC16A9 SELE NCF2 SLC26A3 COL1A1 CXCL11 FABP1 LUM CD55 TUBAL3 HSD11B2 PGC IGFBP5 LPL CXCL2 NID1 CD177 PTPRR FPR1 TLCD4 CA12 CA1 GIP DMBT1 CHRDL2 SLC4A4 TMIGD1 SPP1 CXCL6 RGS5 CEACAM7 ABCA8 CLDN2 SLC23A3 GREM1 CCL25 CHI3L1 MGP GBP5 SELP PLCE1 SLC17A4 CCL2 CNTN3 PAQR5 PRDX6 PIM2 MMP2 STEAP4 VIPR1 MMP1 FPR2 STAT1 MMP3 GPR160 PADI2 GBP4 ANO5 DEFA5 DYSF SAMD9L ISX GZMB S100A9 FAP S100A8 SLC6A14 CWH43 PYY CMBL

Column: 41598_2022_26345_MOESM4_ESM.xlsx-Sheet2-CXCL10; 41598_2022_26345_MOESM5_ESM.xlsx-Sheet2-CXCL10
Caption: STRING website, a visual network of PPIs based on RRA analysis was constructed, including 20**3**  Supplementary Table 3
Genes (14): CXCL10 FPR1 S100A9 FCGR3A CXCL9 NOS2 S100A8 MNDA AQP9 GBP5 IDO1 S100A12 SOCS3 GBP1

Column: 41598_2022_26345_MOESM5_ESM.xlsx-Sheet1-Supplementary_Table_4_The_Candidate_Immune_Genes
Caption: DEGs, eliminated those not present in the five datasets, and obtained a total of **4**  Supplementary Table 4
Genes (46): CXCL1 IL6 CXCL5 PYY SPP1 CXCL10 SOCS3 CXCL2 REG1A SERPINA3 CCL20 S100A8 FPR1 CXCL9 LCN2 VIPR1 AQP9 PROK2 CXCL6 DES S100A12 DMBT1 CHP2 MMP9 GZMB NAMPT IL1B INHBA IL1RN MMP12 S100A9 CXCL11 NOS2 PLAU STAT1 DEFA6 IDO1 PGC GIP CCL2 CSF3R DEFA5 CCL25 DUOX2 GREM1 FPR2
